Source: Rummagene, which extracts columns of genes from supplementary tables. Genes are given as human symbols even where the study used another organism, and not in the table's order.

Genes (12): CCR4 CCR5 CCR6 CCR7 CCR8 CX3CR1 CXCR3 CXCR5 CXCR6 ITGAE PTPRC SELPLG
Column: Table_1.xlsx-Chemokine_Panel-Antigen
Caption: spleen, sdLNs, and skin were analyzed by flow cytometry using fluorochrome-conjugated mAbs listed in **Table S1**  Click here for additional data file

Paper: PMC9271959
